Source: Rummagene, which extracts columns of genes from supplementary tables. Genes are given as human symbols even where the study used another organism, and not in the table's order.

Genes (21): ALKBH5, ALYREF, FTO, IGF2BP1, IGF2BP2, IGF2BP3, METTL1, METTL14, METTL16, METTL3, METTL6, METTL8, NSUN2, PUDP, VIRMA, WDR4, WTAP, YTHDF1, YTHDF2, YTHDF3, ZC3H13
Column: Table1.docx-0-Regulators
Caption: Click here for additional data file

Paper: PMC9479111
